Source: Rummagene, which extracts columns of genes from supplementary tables. Genes are given as human symbols even where the study used another organism, and not in the table's order.

Genes (23): DUSP1, RCAN1, LIF, IER3, ATF3, KLF6, BHLHE40, NR4A1, ZFP36, EDN1, NUAK2, NFKBIZ, JUN, EGR1, FOS, NR4A2, SGK1, FOSB, ARRDC3, CXCL2, JUNB, RGS2, ZFP36L1
Column: 41467_2021_26839_MOESM6_ESM.xlsx-Sheet_3_EphA2_sensitive_mRNAs-Unnamed_0
Caption: HGF and to determine whether components of this are dependent on EphA2 (Supplementary Data **3**)  Supplementary Data 3

Genes (1625): INTS6, ACAD9, SRP9, UTP23, NIFK, KMT2A, RPS18, NUCLEOLIN, KIF22, ACTR5, GNL3L, TIMM8B, MKI67, KRAS, MAGT1, DDX21, CCN1, NUP98, TBL2, H1-2, NOL7, EIF3H, NUP58, AKAP8L, NDUFB10, PHKA1, NUP153, NUP133, ERH, EPRS1, KHSRP, CDC37, SPOUT1, DERL1, RBMS1, OGT, MRM3, GRWD1, DDX46, NCBP1, RMDN3, HNRNPM, SURF6, RPS24, DDX28, DHX30, SON, ZNF207, NSA2, DDX20, PDLIM7, ESYT2, KIF2A, UQCRQ, WDR43, GNG12, JUNB, NUDT21, ESF1, IARS1, SPATS2L, PSMD6, ZC3HAV1, UHRF2, MRPL46, SF1, PPIB, IKBIP, SLC25A1, SUPT16H, PGAM5, CSDE1, WDR76, CIZ1, NOL10, CLIP2, RACGAP1, CFAP20, MCCC2, PHF14, COPB2, KRT18, BCKDK, RBM42, SCFD1, MDH2, RPSA, NUP210, SMU1, RPRD1B, SRP14, NPM3, UTP25, DDX49, ZNF800, MYBBP1A, DDX42, ZBTB11, PDHA1, THOC2, CBX1, LMAN1, NUP88, RPS27, TOP1, TRMT61A, CDCA2, AATF, MTFR1L, MTCH2, PPIL2, NDUFA10, CCDC71, PSMD11, INO80, RAB7A, TAF10, EIF3M, BRD7, ARHGEF2, AKAP1, MRPL37, KIF18B, DDX18, GTF2H4, TONSL, TXNL4A, STAU2, ZNF644, MRPS26, DGCR8, ZMYM4, HSPA9, ACIN1, NLE1, RBM45, SNRNP200, MYH9, HSPA5, CDCA7, THOC6, JAGN1, PPIA, LUC7L3, FLNA, LARP4, CTBP2, IGF2BP1, SFSWAP, YME1L1, LSM3, RPL24, SLC25A5, PCNA, DDX41, CSTF2, DDX47, NOP14, MED23, RABGAP1L, YBX1, NUFIP2, SF3B5, SCD, TWF1, WDR3, BOP1, SMARCC2, CDK2, EXOSC7, POLR1G, TMEM256, NCBP2, FKBP4, SFXN4, MED8, OSBPL3, LYAR, ATP5F1C, RPL5, TAF5, RPL3, DNTTIP2, SMARCA1, ADNP, TMEM11, SLU7, RBM4, EXOSC6, ANAPC10, RBMX, SPG7, EIF2S2, SRSF5, RAD18, SF3A1, TIMM22, KIF23, MRPL45, NFIA, SF3B2, USP5, MSN, FARSA, PIP4K2A, SS18, WDR74, MICOS10, PES1, EIF4G2, RNMT, SNRPF, THOC5, DSP, NCOA5, CFL1, SPCS3, RPS15, RAB14, CPSF7, CENPN, PRKAR2A, CSTF3, PDS5A, SNRPA, NDUFB4, RBMXL1, MORC2, RMP64, TOP3A, RPS8, BABAM2, FXR2, TOPBP1, HACD3, CHD2, CPSF2, MCM3, SMARCD1, PSIP1, MT-CO2, RAN, RBM39, H2BC26, EIF4A1, C1QBP, RBBP6, YWHAH, NUP214, FBL, DDX51, PRKDC, UBAP2L, ATP5F1A, MRPL11, ATP5PO, LIN28B, RPL7L1, GTF2I, GLE1, XRN2, RCC1, CLPB, ZNF638, TRA2B, PXDN, RPL23, EHMT2, SRFBP1, SF3B1, MRPL17, MEPCE, TBL1XR1, POLR1A, CDKN2A, SIN3A, IGF2BP2, SLC35A4, CSNK2A2, SND1, HDAC2, PLRG1, DAZAP1, PRPF3, MRPS22, U2AF2, PDS5B, UTP6, SSBP1, SLC25A3, NDUFA12, SLC25A22, SCAF1, RPL34, ZC3H18, SPEN, FOXK2, TOR1AIP1, PLGRKT, CDC42, DHX9, SP100, TRA2A, CCDC127, STRAP, PSMD3, FOSL1, HSPD1, RPL14, RAB8A, NDUFA8, ZMYND11, TIMELESS, EIF3A, ZNF346, TFCP2, RBM15B, CHERP, MEAK7, AP2A1, SENP1, CTNNBL1, CSTF2T, TASOR, EIF4A3, PPP1R10, SART3, RPS3A, BRIX1, SREK1, LMO7, PML, CHRAC1, SNRNP70, TOMM70, WDR18, NOLC1, METTL16, EIF2AK2, TUBB2B, PARN, GEMIN5, ACTR6, PPP1CC, DDB1, MED4, SEC63, TMED4, MYOF, TIAL1, NOP56, YTHDC1, NDUFA5, EXOSC10, GET4, CMC1, USP10, MRPL14, RPL8, GRSF1, DARS1, UTP4, RUVBL2, EXOSC9, BAZ1B, CCT4, RPS4X, INTS7, CAPZA2, DHX35, EMC2, ATXN2L, GPANK1, POLR2A, INTS8, SEMA4C, RBM10, RPP38, POGZ, SARNP, FBXO11, VCL, TMEM245, SP140L, SCO2, ECT2, SNRPE, RPL6, VPS18, XRCC6, MTHFD2, NEU1, DDX55, BPTF, SFXN3, LSG1, DIDO1, CKAP5, CTDSPL2, NAP1L1, PSMC4, YLPM1, RPS11, EIF4G1, HNRNPH1, RPLP0, TRMT6, POLR2F, TAF1C, PWP1, ATAD1, UBTF, ZCCHC8, WBP11, TRIM56, H2BC13, INTS5, ATP5PD, VAPA, PRDX1, ZMYND8, SLC25A11, LEMD2, DDX39B, CD2BP2, CTR9, MVP, CCNT1, ARLN, EMC8, ARGLU1, POLR2E, RRP36, NUP85, JUP, C1orf174, EZR, PNN, ORMDL3, DUSP11, DNMT1, ATP1A1, MED25, NIP7, YWHAB, PPIE, EIF3G, INTS4, SNU13, KTN1, RBM8A, HNRNPK, B3GALT6, CHD3, TINF2, ERLIN1, RDH13, DDX56, TMEM201, SERPINE1, NIPBL, BANF1, PYCR2, SNRPA1, FAM162A, TMED10, SF3A2, UTP20, MED22, RBM3, JUND, PBRM1, RBM28, DPF2, BUD23, ETF1, RNF2, LONP1, RPS12, MRE11, H1-3, PRPF6, OXA1L, NSD3, RMI2, MRPL24, UPF1, DHX33, SDAD1, PAICS, DLST, SPIN1, LARP1, ACBD5, TGM2, BMS1, EP400, RPS23, BUB3, ARHGAP5, NFIC, EIF4A2, WDR36, CYC1, PTCD3, PDCD11, RAD51, POLR2J, KPNA4, FOXRED1, ANAPC7, HSPH1, RFC2, XPO1, ENO1, BCLAF1, SLC25A12, CPVL, MAFK, RPL18A, RPS9, MYO1C, HCFC1, GAR1, NDUFA13, DEK, VDAC3, MAN1A2, RPL19, MOV10, NCLN, POLR2C, TP53BP1, NOC3L, CKAP4, ELOA, RPS29, BUD13, USP36, RBX1, MLF2, BLM, MTFR1, TMCO1, COX20, HMGA2, GPC1, DDX54, YBX2, VIM, H2BC14, JUN, ACTL6A, ZFR, TSPYL1, PATJ, GOLGA2, BAG2, CACTIN, ARG1, IK, CBX3, IMP3, PPM1D, DNAJC13, FARSB, SEH1L, CAPRIN1, RPL7A, MPHOSPH10, ITPR3, ATP2A2, HNRNPH2, DYNC1I2, SMARCB1, RSL1D1, NDC1, RIOX2, USP39, SRSF1, PHRF1, SPTBN2, S100A9, PPP1CA, ZNF687, U2AF1, SUPT4H1, POLR1D, LRPPRC, MCM5, URB2, SMARCD2, NKRF, CSTF1, TOP2A, CDK9, AURKB, DAP3, MED11, EEF1G, TSLIG3B, EEF1D, EIF2A, MCM4, MYEF2, RPS17, TSLIG3A, FKBP8, CCDC86, GTF3C3, MED17, SYNE2, SRSF10, SYF2, STT3A, CGAS, COX6C, SMC1A, EMC1, TRUB2, CPSF3, PHB2, RBM19, PQBP1, ATP5F1D, RBM6, RPL13, CHD7, INTS1, GTF3C2, NDUFB7, SFPQ, MAGOHB, MCAT, AIMP1, DDX6, POR, GTF3C4, NHERF2, UTP18, TENT4B, ATAD3B, MRTO4, SRPK1, SPTAN1, SMARCE1, STOM, CPSF4, FUBP1, PA2G4, WRNIP1, SYNE3, SUGP2, AGPS, SAMD1, HNRNPAB, ZFC3H1, GTPBP4, TUFM, PPP1R8, TADA1, PUM1, YWHAE, RBM34, FOXK1, MTA2, H3-7, FCF1, EFTUD2, HDLBP, EIF3K, AK2, PDHB, GHITM, ALDH18A1, MCRS1, PHF2, MRS2, KPNA3, EXOSC3, HSP90AA1, SKIC8, GNL2, CCDC47, ABCF2, DHCR7, MED16, FUT8, TEX10, CDC5L, ILF3, INTS13, MAVS, NOP2, ATP6V0D1, SENP5, NSD2, PURA, MRPL48, CSNK1A1, CELF1, ZC3H14, NFRKB, PSMD1, DDX10, EBNA1BP2, LGALS1, CAV1, PTBP3, RPL7, TMEM43, KIF20B, TAF4, SUPT5H, P3H1, MBNL1, COX4I1, SSR3, RPL32, DHX40, SEC61B, NPM1, POP1, MGAT1, CCT2, EIF2S1, SETD1A, RPS28, HACD2, SUN2, NDUFS3, DHX16, GATAD2A, RAE1, NOC4L, EIF3F, H2BC5, KPNA1, CDC20, RBM4B, HSPA4, RPL36, VAPB, ADRM1, TIMM29, RRP12, PHF12, TOX4, NDUFS1, PWP2, CCAR2, KIN, MCM7, ARHGAP25, TFRC, RFC5, LIG3, ORC2, RANGAP1, MIDEAS, MFAP1, PNO1, ELOVL5, STRBP, PSMC6, CROCC, RAB5C, GTF3C5, EIF3E, RBM27, MRPL38, RFX1, LETM1, ZC3H7A, SRSF7, OCIAD1, GTPBP10, CUX1, RANBP9, DDX52, MBD1, NOP53, NDUFAF3, BABAM1, HNRNPH3, YWHAZ, NVL, BCAS2, PKM, HSPB1, ACTN1, MRPS30, ZBTB33, PNKD, TKT, KDM1A, EXOSC5, ATAD3A, LMNB1, RPL15, PSMC5, EHMT1, DDX5, CDKN2AIP, MPG, RPS25, TCERG1, HNRNPD, CHAF1A, TM7SF2, CENPC, ARPC3, NT5E, SEC13, DKC1, ATP13A1, MRPS34, NDUFB9, KARS1, XAB2, PPWD1, MTX1, OGDH, CSNK1D, SLC25A24, TRIM28, TCP1, NDUFA7, RACK1, SLC2A1, WDR46, FRG1, SUZ12, PCBP2, DLD, SRSF6, TARDBP, CDCA5, EXOSC8, DNAJC11, DHRS7B, VDAC2, KRI1, NDUFV2, DDX39A, HJURP, INTS3, FMR1, RPS14, LMNB2, GPKOW, CDCA7L, KDM5A, TUBB4B, SRSF4, ARMC10, UHRF1, MAD1L1, STAG2, FXR1, HNRNPUL1, FBXO28, TMUB1, CCDC59, POP7, HNRNPL, SMARCA2, TAF15, PPP2R1A, ZNF326, NUDT16L1, NONO, PHF3, RRP7A, URB1, AKAP8, ACTN4, HK1, EMG1, RPL18, RPL21, MAFF, RPF2, PTBP1, KRT2, PNPT1, STOML2, TRRAP, PPP1CB, ZNF598, ANLN, RPL10A, HNRNPA0, TERF2, H1-4, COX5A, TRIP12, HNRNPA1, RPL23A, ZBTB4, SRPRB, WDR12, SRBD1, SMARCA5, APOOL, IMP4, SAMM50, RBM22, CCDC137, SSR1, AIMP2, DHX8, CASC3, ADAR, NOL12, LRRC59, ITGB1, POLR2B, SNIP1, ZGPAT, ZYX, ASPH, RPL30, SERBP1, KHDRBS1, RPL12, CHD1, UTP15, RBM17, SUV39H1, ERLIN2, TFB2M, RCC1L, DCAF13, RBM7, NUP188, DDX27, BAZ1A, KIAA2013, SNW1, SSB, SAFB, COX7A2L, SAP130, RRP1, HSP90AB1, H2AX, LARP7, SNRPD2, SLC25A13, LMNA, UTP3, PPIL4, MTX3, RMND1, NSMCE3, CYB5R3, DDX24, TAF6, RPL10, PSMD12, ZBTB2, SAFB2, PAXIP1, CCNB1, NUP155, HMG20A, ABCD3, HNRNPDL, LARP4B, NCBP3, NHP2, HS2ST1, RRP1B, DYNC1H1, TERF2IP, HNRNPF, MACF1, PABPC4, PCGF6, RPS6, NUP54, DIMT1, CHLSN, MRPL4, RRBP1, MAK16, NMT1, PSMC2, INTS12, VCP, DHX38, SLC7A5, SDE2, POLR1E, SNRNP40, RIF1, FLNB, SCAF11, RPL35, TFB1M, SMC6, DDX17, TOP2B, COXFA4, ITGA3, ZC3H11A, RAI1, PSMD2, CASP14, RBM15, CAPZB, DSG1, H1-0, CLTC, PABPC1, PRPF40A, MTA3, XPC, TMEM14C, RNF6, MRPL39, LIMA1, SDHA, SYMPK, RRS1, BRD2, C19orf47, PHB1, INA, XRCC1, STAU1, TMPO, PRPF38B, RPS7, KPNA6, PAF1, FYTTD1, RPA1, RBBP7, SPTY2D1, H1-10, BAK1, ITGA6, SPATS2, TFAM, MRPL53, AAAS, PSMC3, SRPRA, MCU, AGK, EDC4, PRP4K, MDC1, G3BP2, DDX1, CDCA8, MRPL47, ZNF512, API5, SSR4, CAPZA1, AKAP17A, TIA1, COX6B1, SUV39H2, CRNKL1, HP1BP3, ANPEP, RECQL, SRRT, GPD2, PPP2CA, CUL4A, SCO1, BSG, KIF20A, EIF6, YWHAQ, AFG3L2, WDR82, AGO3, NAT10, PFN1, SMCHD1, THOC3, NOL6, PAK1IP1, CHD4, NXF1, BAX, PABPN1, EXOSC4, WDR89, CHTOP, RAMAC, TMEM209, IMPDH2, HNRNPA3, MUL1, TPX2, TLN1, CCAR1, CWC22, SUMO1, FLOT2, POLR1B, GTF3C1, MMGT1, LBR, RAD50, FLOT1, PPIG, TOMM5, RTRAF, AGPAT5, NDUFA2, YTHDF2, DNAJC19, FKBP11, MRPS18B, CORO1B, PHC2, POLR1F, SCRIB, MBD2, WDR75, RRP15, RPL27A, HTATSF1, ZNF318, TREX1, DNAJB6, SDHB, ILF2, NOL11, SLIRP, AGO2, RPN1, POLDIP3, COPS3, ELAVL1, ATP5MJ, KAT7, CUL4B, BRPF3, TOMM40, PPHLN1, QKI, CIRBP, SRSF11, POLR1C, G3BP1, RPL22, SCAF4, ATP6V1A, RPS19BP1, C1orf35, RPS19, DDRGK1, RUVBL1, ERCC2, NOL9, UBN2, MELTF, TBL3, ATP5ME, FLII, CBX5, RGPD8, BYSL, ARID1B, MRPS16, PASD1, VARS1, RPL27, RALY, KRR1, PRPF8, MRPS9, PDIA3, XRCC5, TRIM41, SNRPB2, RAB1A, NDUFB8, SUGT1, NUP50, CSE1L, RING1, NTMT1, SFXN1, PRPF38A, PUM3, CDK7, FASN, WIZ, DDOST, CNTRL, HNRNPA2B1, NUP93, RPL9, RCL1, ISG20L2, ARID2, MRPL16, KIF2C, GOLGA3, NUP42, ESYT1, MORF4L1, SLTM, TMED9, CEP170, NOP9, GTF2H1, BEND3, SHMT2, GEMIN4, RFC1, HADHB, TRIM27, CCT5, MIS18BP1, RPL26, SYNCRIP, PTDSS2, MNAT1, PSMD4, RPL28, MED20, WDR55, EEF2, CENPP, RSBN1L, CCT7, RPS20, SUN1, SLC25A6, SRSF9, RPL11, NUMA1, SRRM2, CXXC1, TIMM50, NGDN, CBX8, IGF2BP3, CENPV, MRPS18A, MOGS, ASH2L, LAS1L, MYL6, DMAP1, RPL35A, NEFH, MAGEA4, RPRD2, TAF9, FAF2, RPS5, SURF1, POM121, EED, RAVER1, EPHA2, DHX36, SOAT1, DNAJC10, MATR3, SRSF2, SMTN, FNBP4, TAF8, PBXIP1, WDR33, DRG1, FIP1L1, YBX3, TCOF1, RPS3, NDUFB6, GPATCH4, SF3A3, RANBP2, GAPDH, GNL3, FABP5, PLIN3, NR2C2, ORC1, GNAI2, ZMYM2, RNF20, ATP5F1B, TSR1, CDYL, SYNM, HIGD1A, CCDC51, PSPC1, MRPL28, THOC1, COA3, AHDC1, CHCHD3, NMNAT1, PHIP, PRMT1, DNAJA3, NOP10, H1-5, GRPEL1, PHF6, SF3B4, CPSF6, ANAPC1, NOL8, YTHDF3, CMSS1, RARS1, TOMM22, DDX50, AHCTF1, EIF3B, PLOD3, TUBB6, NOM1, MBOAT7, ALKBH5, TUBB, PPIL1, TIMM21, GATAD2B, CEBPZ, PSMD7, CDC40, NDUFB5, VPS72, UQCRC1, IGF2R, EWSR1, SMC5, ZC3H13, KDM2A, PCBP1, NDUFS7, MFF, DNAJA1, MED14, RPS2, METAP1, POLR2H, INTS2, JADE2, RBM14, LRRC47, RRP8, RUNX1, CDC27, RNPS1, CORO1C, YEATS4, CKAP2L, ACACA, RPUSD3, HSP90B1, ZNF24, VDAC1, BRD4, NOP16, PRPF19, MTREX, FBLL1, NUP205, NUP107, AUP1, STT3B, KPNA2, MRPS23, PDIA6, MLEC, NDUFB2, PRPF31, MEAF6, POM121C, RSL24D1, RANBP10, RAB2A, INTS9, RPL29, ZNF512B, NUDC, C11orf98, RBM26, HNRNPC, MPHOSPH6, ALYREF, RAD21, GNAS, ATP5PB, CD44, DBN1, INTS14, KIFC1, WDR5, MCM2, MICU1, NSMCE4A, LARS1, NBN, TWNK, RPS15A, PTPN1, RPP25, RPL31, TOE1, TAF2, FUS, TOMM20, CTCF, ARID1A, MRPL18, PPIH, ACTR8, DAXX, SRCAP, CCT3, REXO4, SF3B6, TFIP11, RBMS2, YWHAG, L3MBTL2, GDAP1, TIMMDC1, CAD, RIOX1, RTCB, BAZ2A, TAF12, KPNB1, ATP5MG, COX5B, THOC7, PDCD6, LUC7L2, NOVA2, MCM3AP, SAP18, MYO5A, PSMC1, NSUN5, CAVIN1, DCD, SNRPD1, CHCHD6, SRPK2, PSMB6, CENPB, ATAD2, MPRIP, MBD3, RRM2, RBM25, MRPL23, RALB, RPS13, LEMD3, U2SURP, MCM6, AP2M1, ISY1, INCENP, THRAP3, NCSTN, COIL, PSMD14, MTX2, NOSIP, MRPL15, RPN2, H4C1, FNDC3B, NUP62, SLX9, CDC73, PARP1, EIF5B, RFC4, RBM12B, MTA1, PLEC, EXOSC1, ZMYM3, RCOR1, ACOT8, UTP14A, FTSJ3, MED24, FN1, LDHA, HNRNPU, SMPD4, VIRMA, NNT, SPTBN1, MACROH2A1, WTAP, RPRD1A, GLYR1, HEATR1, RFC3, TPR, MTCH1, SEC61G, SART1, USP7, RPL38, PUF60, KNOP1, RPS21, RAC1, SUCLG1, UQCRC2, PAXBP1, PKP4, RRP9, H2AC21, PNMA8A, NDUFS2, PDF, TMEM214, CHAF1B, NUP160, FUBP3, SRSF3, ETV6, SLC3A2, CBLL1, PELP1, MRPS27, AURKA, AIFM1, ABCF1, NEMP1, MEN1, RPL4, BRD1, KRT1, HADHA, BRMS1, HELLS, NDUFV1, RPF1, GTF2H3, SSRP1, UTP11, CPSF1, NCOR1, NIPSNAP1, EMC4, CCT6A, SF3B3, RBM5, CASP8AP2, ABT1, MDN1, WDR1, SPCS2, DDX23, MRPL49, DDX31, AQR, TRPV2, CCDC71L, ZNF292, PRPF4, HDAC1, CCT8, IMMT, PLK1, MTDH, TSPYL5, CENPF, SMARCC1, RBBP4, SRRM1, DNTTIP1, NOC2L, HMGA1, SERPINH1, PC, DNAJC8, UBA1, CMAS, SNRPD3, NUP35, SMC3, NFYC, EXOSC2, ARMC1, DHX37, CENPT, HNRNPR, RPP30, EMD, CTNNA1, EIF3I, MCCC1, NUP43, NDUFA9, DHX15, FLNC, PLOD1, NOP58, ERCC3, SUPT6H, MPHOSPH8, SEC22B, ING5, FAM120A, ATRX
Column: 41467_2021_26839_MOESM4_ESM.xlsx-nuc_hgf_nuc_ctrl-Gene_names; 41467_2021_26839_MOESM4_ESM.xlsx-surface_Red_NonRed-Gene_names; 41467_2021_26839_MOESM4_ESM.xlsx-Total-Gene_names
Caption: trafficking from the plasma membrane to endosomes that are physically associated with the nucleus. H**1**  Supplementary Data 1

Genes (1489): TBC1D10B, DDX28, SLC25A4, SFPQ, FCHO2, SART1, ARF4, RPS5, ZDHHC8, NSA2, TUBB6, VDAC2, TGM2, DNAJC11, MRPS30, RAB11FIP1, WDR3, DDX20, KIFC1, PI4KA, DNMT1, NOTCH2, PKM, SVIL, PPP1CB, RPL38, IMMT, FASTKD5, EIF4G1, KDM1A, SLC38A2, TOE1, PSMD14, AKAP11, IARS2, AHCY, OSBPL9, MAPKAP1, TULP3, WIPI2, ARHGAP29, PLCB3, MFN1, ZYX, CCDC102A, GTPBP4, MRTO4, XPR1, UTP14A, AKAP1, ACSL3, DDX10, HNRNPD, MSN, PTPN1, NCK1, SCAF11, UBR5, BUD13, WDR43, EPRS1, OCLN, BBX, IL6ST, ECPAS, HACD2, SHB, INA, AGAP1, TMPO, APBB2, EIF3E, NOSIP, INPPL1, PYGB, ELFN2, TMEM214, WDR36, GTF3C5, TP53BP2, CENPV, GOLGA5, CANX, MRPL47, ANKFY1, SSR3, F2RL1, ZNF687, SYMPK, PKP3, EIF3A, STAM, ADGRB1, DSP, CSE1L, AQR, ARHGAP39, MSH3, MCM5, CPNE8, NECTIN2, HSP90B1, CD2AP, SH3PXD2B, FKBP15, TRIM28, UGGT1, SLC1A5, SNX1, BOP1, CDC42EP2, NSF, COPZ1, PPAN, AAK1, ARG1, ZNF318, NEO1, EHBP1, DARS1, BASP1, MLEC, PHLDB1, MGA, PPP1R12A, G3BP2, PRPF40A, NAT10, ZC3H4, RPS16, ADAM22, HDLBP, MTREX, HACD3, GOPC, RPS7, SEPTIN9, RPL7, JAK1, ATR, TFRC, MLF2, RPL35, PARP4, PELO, EFNB1, SEMA4C, EIF3F, CXADR, MYH10, SLC20A1, SNX9, GTPBP10, HNRNPK, RTCB, POLRMT, HSDL2, TUBB3, GPATCH4, DAG1, CDC42EP1, MTCH1, VRK2, CGAS, DDX41, MB21D2, THSD1, EHBP1L1, SRP68, PPP1CC, TECR, PHF23, KANK2, RPL30, MCM2, RPS6KA1, AFDN, TNPO3, URB1, TUFM, PXN, USP8, CCT3, PPP1CA, SH3D19, NIFK, BDH1, PKN3, RBM25, CD44, RBM14, KIFBP, NONO, GGA2, SMARCA5, CORO1C, ERBIN, SF3A1, SYNJ2, PLEKHO2, NKRF, SMPD4, RPL3, PAF1, TMEM200A, RFFL, FNBP1L, GNAI2, HK2, DNAJC13, TUBB, SRPRB, DOCK7, CFL1, CDC42EP4, EPB41L2, CALML5, EEF1G, MTA2, COPA, SUN1, MRPS26, GLS, NOC2L, SLC35E1, SYNE2, DDX23, PALM2AKAP2, TNRC6B, EPB41, ENO1, WBP11, RPL18A, SCAMP3, ANKRD27, GGCX, NCAPD3, ARL1, IK, AP1AR, SART3, RP9, HEATR1, ZDHHC5, LMO7, GOSR1, AGFG1, TNK2, PHACTR2, AMIGO2, STIM2, SEC23A, LYPLA2, ANKRD26, CDC42EP3, RPL37A, MKI67, NUP98, CYBA, NDUFA10, SEC61A1, TOP1, NBN, CALD1, ZFYVE9, FLOT1, PTPN2, WDR33, HMGA2, KIF5B, ABCC5, NPM1, DHX15, HNRNPU, PCNA, SRPRA, RFC3, VIRMA, NCKAP5L, DDX55, SPAG9, RPLP2, PSD3, NOP56, TCP1, CTNND1, DDX42, NUP188, HBS1L, SF3B1, ORC3, MCM3, SIPA1L1, SFXN3, PLEKHA5, EHMT1, PHACTR4, MLH1, IGF2BP3, RACK1, POLE, GTF3C3, PHB1, FOXK1, TWF2, SLC39A10, CDKN2AIP, CDC5L, SLC25A22, ELOA, BCLAF1, CORO1B, ITGAV, HNRNPH1, MSH2, NUP93, S100A8, ARL6IP4, DNM1L, ITGB1BP1, HMMR, MELK, TBL2, ZFYVE16, CSTF2, RPL37, SNX3, FMNL3, CIT, C2CD5, PODXL, ILF2, TOP2A, PCCA, RPRD2, PRPF6, NAP1L1, SMC4, LONP1, MYH9, MCM7, ARHGAP12, SENP1, SF3B3, SPRY4, RELL1, NUMBL, SPTLC1, USP6NL, DDX56, TANC1, ARHGAP32, DDX50, YTHDF2, RPS13, LAMTOR1, PSPC1, NUP155, RPL27A, SOAT1, CTPS1, C2CD2L, HNRNPA2B1, FBL, RPL32, FLNA, PPP1R16A, RPL22, ZNF800, DOK1, HAX1, FGD6, CCT4, AHCTF1, VANGL1, POLR2B, GANAB, VCP, MARCKSL1, DBT, XRCC6, HNRNPF, BAIAP2L1, BRCA2, SLC39A7, CHD4, PURB, SPECC1, SPTAN1, MDN1, BAZ1B, RPS8, EEF1A2, ATP2A2, IGBP1, RARS2, CRNKL1, MTG1, FANCI, LAMTOR5, EIF3I, MRPL14, PEAK1, RPL4, SBSN, DHRS7B, ADGRL2, SMARCA1, TP53BP1, RFC1, MAP4, MBOAT7, SPCS2, SND1, RPL23A, SLC25A6, PRPF4, FARP2, ERBB2, DLAT, VDAC1, IQSEC1, SHC1, GUF1, ESYT1, ZFP91, NOL10, CDC37, EHMT2, KPNA6, EEF1D, FYTTD1, CDCA3, LSM12, SEC22B, NUP107, ROBO1, EIF4A3, TBC1D5, EIF4E, AUP1, RPF2, HSPA9, HSP90AA1, ARFGAP1, CTTN, RASA1, HCFC1, TMEM200B, SMARCA2, RIF1, LGALS1, KIF20B, CAPZA1, NOM1, FERMT1, SPAG1, NHERF2, MAP7D3, DHX37, PRDX1, POM121C, SLC25A24, PCNP, SCD, MRPS35, COPG2, TACC2, MRPS22, FLNC, WRNIP1, DNAJB6, RAB14, CDK5RAP1, CTDSP1, RPS4X, SMARCD3, EHD4, PALM, VEZT, DLGAP4, CNOT12, IL17RA, ITCH, CCT5, AP2A1, EIF3H, SH3BP4, MYO1B, KIAA0319L, SNAP29, PRPF3, CNBP, ATP5F1B, RAPGEF6, COPG1, MRPL15, SNRPF, FLVCR1, LAT2, RPRD1B, CDC42BPB, EIF3B, PHF3, ADAR, CCNYL1, PSMC6, IGF2BP1, SEC23IP, FUBP3, BCAR1, SHTN1, EPB41L5, USP33, CDKN2A, DENND4C, XAB2, FASN, RALY, LRPPRC, NUP50, SNW1, CNKSR3, RPL27, FRS2, NMD3, SNRNP200, PLK1, KIF2C, SLC25A11, RAB23, SUZ12, RRP1B, ARCN1, CMTR1, RAVER1, HNRNPUL1, ANKRD50, TNFRSF10A, SRP54, CUX1, DCTN1, RTN4, KIF20A, PPP1R10, RUVBL1, PSMC1, TCERG1, SEPTIN11, ZC3H18, SAP18, MED23, MCM4, PHIP, GOLGA3, TAF7, NUP205, SURF4, HSP90AB1, WDR20, DIS3, RANBP2, RPL7A, AXL, SON, ZNF148, PACS1, TNIK, UTP6, RAD21, LRBA, CTR9, DDX18, AHSA1, KNL1, PKP4, RPL10, ASCC3, EP400, TRIP11, VAPA, ERC1, DLG5, PC, NSD2, CCNT1, TIMM44, GPRIN1, ARFGEF1, PPFIA1, AAAS, PLXNB2, RPS12, EIF4A1, BMS1, CHMP4B, RPP30, DERL1, IARS1, EPHB2, CDC20, HLA-A, FLOT2, AFTPH, RAB5C, NUP42, CDCA2, SLC3A2, ZDHHC14, WASHC2C, PDCD11, CCAR1, SNTB2, ACOT7, NUMB, AKAP5, SCFD2, RAD50, ADNP, SLC39A14, MRPS18B, PMPCB, ADAM17, DDX5, TCOF1, CDCP1, PICALM, BLTP1, MACO1, EEF2, CIP2A, MET, FUS, EIF6, SYNRG, CAD, DYNC1LI2, MRPL24, UTP20, PTPN13, EDC4, CPSF6, TRPM7, RAB3B, NOP58, ATP13A3, RPL15, HJURP, LARP1, IMP4, TOR4A, RPL6, ADGRG6, ATP6V1A, STT3B, UTRN, GPRC5A, HADHB, SF3A2, PAK4, NECTIN3, TJP1, DDRGK1, MPRIP, SIPA1L3, TMCC3, SEC63, PIP5K1A, MRPS27, MACROH2A1, DDX1, TIMM50, AKAP8, GTF3C1, PYCR2, CDH2, AP2B1, RSL24D1, STX5, RHBDD2, MAGT1, NUMA1, INTS1, ITSN2, KAT7, HNRNPA0, YTHDC1, KIAA1671, CEP170, CAV1, RPS10, DKC1, CBARP, JUP, USO1, ZNF384, OCRL, KMT2A, SNAP25, OSBPL3, DDX47, RAB7A, OSBPL11, PARP1, PKN1, CTAG1A, SSRP1, NCOR1, SEPTIN10, SF3B2, SLC25A19, DEPDC7, CDC42BPA, SMTN, YME1L1, MED15, MCM6, FLNB, SNX2, RPS2, TBC1D24, BAZ1A, LMTK2, RPL29, OSMR, TUBB8, CLINT1, DIAPH1, RHOT2, LAS1L, FASTKD4, ANO6, DDX52, FERMT2, SLC4A8, HNRNPLL, LENG8, PSME3IP1, ALDH18A1, DDX27, DHX30, BMPR2, RPS28, DLD, PPP1R9B, KIF4A, SNRPE, PES1, MRPS34, KPNB1, XPO1, AFG3L2, MRPS2, ZMYM4, PDCD6IP, CCNB1, IFNGR1, TM9SF3, DHX9, KIF22, CNNM3, GPR176, RSL1D1, LSG1, BUB1, USP36, GIGYF2, SF1, CAVIN1, BMP2K, TRMT10C, RPL13A, LMNB1, HYCC1, TMEM132A, PSMC3, CCAR2, TOR1AIP1, FNDC3A, MRPS16, PEAR1, RNF149, AASS, ANKLE2, DIMT1, AURKB, ITGA3, BRCA1, APPL1, SLC5A6, FOSL1, DDX54, AP3D1, MATR3, CLTC, EMC1, EIF4B, DCAF1, TNRC6A, DUSP11, MTHFD1L, PRRC2A, HSPA8, NOTCH1, MDC1, CBX3, SAV1, RABL3, PUF60, UFL1, SMCHD1, FXR1, SMC3, EIF3D, ELAVL1, DDX17, PURA, EMD, TOMM22, BAG2, FAM120A, SLAIN2, RAI1, RPL36AL, CDC42, FAT1, SRRT, MYO18A, LGALS7, LNPEP, RAB11FIP5, SF3B6, SCAMP1, SNRPA1, TMEM131, IGF2R, RPL9, EZR, MBD3, RNF121, DDX21, LLGL1, UTP18, MRPL16, MRPS5, MAGI1, THRAP3, EIF4G2, EPHA2, PTBP1, MCU, NSUN2, MRPS17, SPRY2, WAPL, KHSRP, RPS24, PSMC5, KHDRBS1, HSD17B12, SLITRK5, PPP1R18, SLC27A4, RPLP1, U2SURP, PKN2, DYNC1H1, RPSA, PABPC4, SAFB, PCDH7, WASL, TRA2A, EPB41L4B, GAB1, SLC25A1, MRPS12, VAPB, GORASP2, KRIT1, GCN1, ADCY3, SERPINH1, H4C1, OPA1, ALG5, NEDD4L, RBM19, TTF2, POM121, PDXDC1, GPATCH1, KIF14, KRT1, SUGP2, GJC1, STX4, HNRNPH3, CKAP2, ADRA1B, RFTN1, VDAC3, ERLIN2, ERAP1, PDLIM7, TARDBP, DSC1, S100A9, RAN, KRT18, PAICS, DDX31, COPB1, ERCC3, HRH1, NDUFA9, FAM171A2, DDX46, NDUFS3, PGAM5, DSG2, NXF1, NOL9, TPX2, TAP1, CCT6A, SNAP23, REPS1, PSMC4, CEMIP2, EIF3G, SLC25A10, TAOK3, SLC38A1, PCNX3, RPS14, SEPTIN6, YES1, EDC3, RPS20, AIMP1, H3-3A, KIF2A, ITGB1, TANC2, RPL11, STK3, WASHC5, PPP1R15B, RPS15, PRPF19, USP54, FRMD4A, SYAP1, MPDZ, MVB12A, IGF2BP2, GATAD2B, HACL2, SLC12A4, LBR, AIFM1, CHERP, EFTUD2, SLK, MCCC1, ABCD3, MAP2K3, LIMA1, KCNQ5, OSBPL6, DENND2B, SRP9, ARHGAP22, BET1L, TOPBP1, TOP2B, MICU1, STX6, UBAP2L, SPATA2, ZW10, RABGEF1, BICD1, IPO7, RPL13, RBM39, NOTCH3, TFB2M, HNRNPUL2, EFHD2, ZNF281, ATP2B1, RPL10A, BET1, DPM1, CSDE1, VPS45, TASOR, PTBP3, HSPE1, PTCD3, ELOVL1, ATP7A, IL31RA, XPO5, PSME3, VCPIP1, SLC7A5, AIMP2, TSPO, ITGA2, TTC1, STAMBPL1, SLC25A3, RAB10, TASOR2, RANGAP1, JUNB, EXOSC9, CCT8, SUN2, TOP3A, KTN1, PSMD2, COG1, HNRNPL, ZMAT2, RSBN1L, AP3B1, FMNL2, ACOT9, CTNNB1, RAB21, PSMC2, RARS1, RPL21, U2AF1, ATP5MG, CLIC4, RSPRY1, GTF2I, CDK1, GNAI3, RASA3, TSFM, LRP6, TMEM209, RAB35, ECT2, RCN3, CCT2, ATP1A1, ARHGEF7, HNRNPA3, GNL2, LARS1, TXN, CEP55, AKAP12, CPSF7, RPS27, RPL5, POP1, INCENP, CERS2, SPATS2L, LZTS2, ROR1, TUBA1C, RAB5A, RPL19, GULP1, KPNA2, TRIM25, COIL, TEX2, RPN1, HSPA5, HYOU1, SPTBN1, RPS3, PDAP1, MFN2, ATP13A1, PTPN11, USP10, APBB1, TMEM201, RPL7L1, MYL6, TPR, SLC20A2, OSBPL8, FASTKD2, CKAP5, RAB34, CDKAL1, PRPF8, YWHAZ, ANLN, DARS2, MCAM, LPCAT1, LEMD3, SEC24A, FTSJ3, SMC1A, DDX39A, MRE11, RRP12, LRSAM1, TNS2, ACSF3, LMNB2, BLTP3B, SAFB2, CRIP2, POGZ, KPNA1, NUP153, ATP2C1, SLC12A2, TDRD12, CLPX, RPL36A, PLD1, MEPCE, HP1BP3, PDS5B, ZNF638, EIF2S2, NIBAN2, EPS8, PML, YTHDF1, SLC25A5, PRKAA1, NETO2, PCBP1, CEBPZ, SUPT16H, YTHDF3, EHD1, MCCC2, RPL26, SCFD1, ASAP1, TRRAP, ABCF2, ATXN2L, ELFN1, C19orf25, TLN1, ATP2B4, SF3A3, SLC7A2, ACTB, EPN1, DCD, PTDSS1, ACACA, ANXA1, ECHS1, SRRM2, NUP160, C2CD2, SEPTIN8, SLC2A1, UHRF1, SUPT5H, MVP, SASH1, ARL6IP5, GPAT4, CTDSP2, RAB2A, DBN1, CLK3, YAP1, MYBBP1A, PCDHGA3, NHS, H3C15, PKMYT1, TFB1M, APOBEC3C, YARS2, GSPT1, PIKFYVE, STIM1, GOLGA2, RRBP1, ZCCHC8, RASSF8, RPL28, SEC23B, MARCKS, SNRPD2, RPS6, DNTTIP2, SPRED2, CASKIN2, LRRC59, GATB, PDS5A, RPS27L, SIN3A, NOC3L, HNRNPM, CHCHD3, AMOTL1, YWHAE, RAB8A, CSNK1A1, CRCP, RPS15A, WDR75, SLC25A13, PSMD3, CORO7, MTOR, GCC2, IQGAP1, SSR4, DDX6, ATP5F1A, KARS1, ABCF1, CHD1, GNAS, HIP1, SFXN1, RBM15, ATL3, USP7, FAM171A1, SLCO4A1, ACOT8, ATAD3A, EPS15, GAPDH, SEPTIN7, STOML2, KIF23, MED16, ORC1, PHF6, TRAP1, GNA12, ARHGAP21, ERAL1, SMARCD2, RPL17, COBLL1, TMEM11, DSG1, RAB18, TEX10, XRN1, SYNE3, RBM17, HIP1R, UPF1, SNRPD3, DNAJA1, PHB2, BCR, CC2D1A, STX18, PTPN14, AP2A2, PPP1R35, SENP3, GRAMD1B, EFR3A, PNPLA6, SMARCAD1, PAK2, PNO1, MRPL10, RPS9, CCDC47, PLXNA1, PDE8A, HGS, PRDX5, MTCL2, DIAPH3, MSH6, TBC1D23, CCT7, EPN2, CISD2, EFR3B, MEAK7, MTDH, UQCRC2, TNS1, TMEM33, ANGEL1, EGFR, NDC1, SRC, TMF1, RPL23, PCCB, SEMA6B, EXOC4, MPZL1, ACIN1, SYTL4, UBR4, MRPL23, POLR2A, SMC2, RPL18, NSRP1, ITPR3, IDH3B, ARHGAP1, CACYBP, ACTN4, MAGEA4, TTI1, CHAMP1, TRIP6, DNMBP, ZNF326, NCLN, ERLIN1, RPN2, DHX38, SLC9A1, PACSIN2, ACSL4, GART, SNRPD1, SLC30A1, PALS1, MRPS28, ESF1, ABCE1, DDX24, DENND6A, XRN2, CPT1A, SPART, KIDINS220, CDK9, WASHC4, EXOSC10, OXA1L, BRIX1, PRDX4, ATM, GIPC1, HLTF, LARP4, MRM3, CTNNA1, LPP, ITGB5, RBM12B, STX10, DHCR24, SGCE, BRCC3, VARS1, FARP1, SLC16A1, HNRNPAB, DRG1, PEX14, RPL35A, UBXN4, NUCLEOLIN, NUP214, ACTN1, NDUFS1, RPL12, LRWD1, TACC1, CLCC1, EPS15L1, TIAM1, ELOVL5, EIF2AK2, RAB13, RBBP6, TENM3, THOC2, RPS11, RDH11, POLR1C, MRPS11, RPL34, HSPB1, SLC4A2, TRIO, NUP133, PRR11, UTP25, XRCC5, RASAL2, ECE1, RHOG, UACA, STXBP3, FAF2, ETF1, NOL6, RABEP1, SLC39A6, MACF1, RBM28, ZC3HAV1, GEMIN5, SEC24B, NCAPD2, RCL1, HDAC1, CDK13, RPL26L1, RPS23, PPL, CCDC8, DDOST, LMNA, RHEB, SLC25A12, ADAM9, NF1, AHNAK2, RAB1A, MYOF, LUZP1, ADRM1, RPS18, FRMD6, PPIA, CAND1, CYLD, KDM3B, RFC5, LRP8, ANTXR2, AFAP1, RPL31, STT3A, NBAS, RPL14, RINT1, ATAD2, NCAPG2, ZFR, RPL8, NOP2, GNL3, HSPD1, RPS3A, RAB3GAP1, SRSF11, RICTOR, TCF25, MORC2, PRPF31, STOM, TTK, PPFIBP1, TJP2, BCAP31, BCAR3, RHOBTB3, DLG1, KCTD10, EHD2, DNAJC10, UBE3C, DYNC1LI1, DIDO1, TRPV2, DCBLD2, NHERF1, MEIOC, EIF2S1, RPL24, STAU2, PDIA6
Column: 41467_2021_26839_MOESM5_ESM.xlsx-turboid_epha2_wt_vs_NLS1_NLS2-Gene_names
Caption: To further explore how EphA**2**  Supplementary Data 2

Paper: PMC8613289
